Paper: PMC2680278
Source: Rummagene, which extracts columns of genes from supplementary tables. Genes are given as human symbols even where the study used another organism, and not in the table's order.

Column: his0054-0337.nxml--Antigen; his0054-0337.nxml--Unnamed_0
Caption: pattern of immunoreactivity for the differentiation markers in pancreatic head adenocarcinomas. As detailed in **Table 2**  Tumour markers in detection of pancreatobiliary versus intestinal histological type of differentiation in pancreatic head adenocarcinomasPancreatobiliary markersCK7MUC1MUC4Intestinal markersCK20MUC2CDX2
Genes (5): CDX2, KRT7, MUC1, MUC2, MUC4
